Paper: PMC11443446
Gene lists read by software from the paper's tables and supplementary files (Rummagene). Names were converted to human gene symbols, whatever the organism studied; row order is not kept.

Column: pwae021_suppl_supplementary_figures_s1-s10_tables_s1-s2.pdf-3-KMT2C
Genes (11): ARID1B, IBSP, GOLGB1, FGF5, PWP2, MUC2, SYNJ2, SCARF2, ZNF714, PYGO2, COL4A3

Column: pwae021_suppl_supplementary_figures_s1-s10_tables_s1-s2.pdf-7-ZNF189
Genes (12): KRT18, KIF7, SPECC1L, SEMA4A, CR1, SLC30A1, FREM1, RUNX3, KLF5, COL9A2, GOLGA2, E2F3

Column: pwae021_suppl_supplementary_figures_s1-s10_tables_s1-s2.pdf-8-TTC28
Genes (17): TNR, BMP5, CD59, DOLK, DROSHA, MUC5B, LAMC3, ATM, GOLGA2, MLH1, COL9A1, AXIN2, FRAS1, SYNE1, PPP3CC, PHLPP1, IL23R

Column: pwae021_suppl_supplementary_figures_s1-s10_tables_s1-s2.pdf-9-HERC2
Genes (17): PGAP3, THBS1, SIX5, IBSP, SYNJ2, UBR1, PRDM16, MYO5B, CRISPLD1, IFT88, RRM2B, CHRNG, GRM4, HSPA12B, ABCB1, HSPA13, ALPI

Column: pwae021_suppl_supplementary_figures_s1-s10_tables_s1-s2.pdf-11-CD59
Genes (16): TG, CYFIP1, ACACB, CHDH, GOLGB1, COL2A1, PDGFRB, MYH9, MYH14, SAMD8, KCNH4, SHROOM3, LOXHD1, SYNE1, JAK1, FOLH1

Column: pwae021_suppl_supplementary_figures_s1-s10_tables_s1-s2.pdf-13-ADAMTS9
Genes (13): DHCR7, ASXL2, SYNE1, CELSR1, RYK, GABRG3, ERCC6, ECE1, PLEKHA5, TACR3, GABBR2, TERT, NFATC1

Column: pwae021_suppl_supplementary_figures_s1-s10_tables_s1-s2.pdf-16-CYP1A1
Genes (9): SIM2, ZNF528, RHPN2, ERCC8, PDS5A, SLC25A13, HS6ST1, ACE, SEPTIN9

Column: pwae021_suppl_supplementary_figures_s1-s10_tables_s1-s2.pdf-17-FBXO11
Genes (18): RAD54B, ABCA4, SLC6A4, ZNF528, DCN, LPL, RYR1, ABR, ADCY9, ARVCF, ASXL1, TSHZ1, NOTCH3, ADAMTS20, DYNC2H1, HOXB2, EPB41L2, LAMC1

Column: pwae021_suppl_supplementary_figures_s1-s10_tables_s1-s2.pdf-18-DCAF4L2
Genes (17): PTCH1, COL9A3, SEMA3D, ARSA, KRT18, HOXA1, COL9A2, NAPA, BAX, ARID1B, MUC5B, NEDD4L, TBX3, IGF2R, LEFTY1, ZEB2, MN1

Column: pwae021_suppl_supplementary_figures_s1-s10_tables_s1-s2.pdf-19-BLM
Genes (16): CR1, TIMELESS, RECQL4, PPM1D, MUC5B, CUBN, PLCB4, NEUROG2, DTNB, CREBBP, CDH2, KMT2D, THADA, EPHA4, CPLANE1, SALL3

Column: pwae021_suppl_supplementary_figures_s1-s10_tables_s1-s2.pdf-20-LOXL3
Genes (18): REN, PIGN, TULP4, PKD2, BLM, NEK1, KIF27, XRCC1, EIF4A3, SYNE1, TRAP1, N4BP2, DYNC2H1, PDGFRA, MTOR, ADAM8, FAT4, SAMD3

Column: pwae021_suppl_supplementary_figures_s1-s10_tables_s1-s2.pdf-21-DHX34
Genes (14): MUC5B, PTCH1, SIX5, LGR5, ADAM8, SMG9, ALPI, PIEZO2, BARX1, CPLANE1, CDKN1B, SIX3, CDH4, BHMT

Column: pwae021_suppl_supplementary_figures_s1-s10_tables_s1-s2.pdf-22-RNF34
Genes (18): PCNT, ERCC6, SOX6, MYO5B, ARHGAP29, SOX1, IL10, KRT18, LAMC2, IRF6, SYNJ2, ALK, PROP1, PTPRD, JAG1, MYL4, MX2, ARHGAP11A

Column: pwae021_suppl_supplementary_figures_s1-s10_tables_s1-s2.pdf-23-HSPA12B
Genes (16): CYFIP1, COL4A2, DISP1, BLM, FZD2, PTPRD, EPHB4, LAMB3, NFATC1, HERC2, SYNE1, WDR11, C2CD3, LFNG, DRD4, PCSK9

Column: pwae021_suppl_supplementary_figures_s1-s10_tables_s1-s2.pdf-25-TFRC
Genes (14): PRODH, KRT18, N4BP2, EMX1, GLI2, CCM2, CPLANE1, WDR1, SLC46A1, ANK2, SLC19A1, TRIM37, PTPRS, ELOA

Column: pwae021_suppl_supplementary_figures_s1-s10_tables_s1-s2.pdf-26-ACE
Genes (18): UBR1, FREM2, NOSIP, DHCR7, VIM, ACE, TTC28, COL9A2, SPP1, RBM10, ITGB3, FREM1, EVC, STK32B, TANC2, MYH4, SEMA3A, KISS1

Column: pwae021_suppl_supplementary_figures_s1-s10_tables_s1-s2.pdf-27-HDAC4
Genes (16): NTN1, HERC2, KIF7, ARSB, MUC2, APC, TNS1, ZNF541, CHRNA4, GLB1L2, CASP8, N4BP2, LOXHD1, RECQL4, CHSY1, COL1A2

Column: pwae021_suppl_supplementary_figures_s1-s10_tables_s1-s2.pdf-28-IL12RB1
Genes (15): ADAM23, HEG1, MUC5B, ADAMTS5, SEPTIN9, SUMO3, DMXL1, LPL, ADAM8, DCAF8L2, CYP4F2, CR1, CELSR1, ALDH1L1, SYNE1

Column: pwae021_suppl_supplementary_figures_s1-s10_tables_s1-s2.pdf-30-PHLDA1
Genes (15): PTGR1, H4C7, AHNAK2, CFAP61, CHST9, MORC1, RELT, LAMTOR5, ARHGEF17, ZNF485, ASPN, LATS2, ENAM, ECE2, POU4F2

Column: pwae021_suppl_supplementary_figures_s1-s10_tables_s1-s2.pdf-31-ABI3BP
Genes (17): RP1L1, UGT2B11, TUBGCP6, OR51A2, TRIM5, BUD13, TMEM200C, MEGF6, FZD6, FBN3, WEE2, FRAT2, HRH4, SLC12A4, TOP2A, ENPP3, TOP2B

Column: pwae021_suppl_supplementary_figures_s1-s10_tables_s1-s2.pdf-32-DYNC2LI1
Genes (14): DEFB116, OR51I2, RP1L1, HRH4, MGME1, DSE, WEE2, CACNA1S, ACSBG2, WTIP, EFNA3, TCHH, ASPN, MEGF6
